Source: Rummagene, which extracts columns of genes from supplementary tables. Genes are given as human symbols even where the study used another organism, and not in the table's order.

Genes (6): BRCA1, ERCC1, ERCC2, GSTP1, HPRT1, MGMT
Column: 1479-5876-9-94.nxml--Gene_name
Caption: All **5**  Sensitivity and specificity of individual markers or their combination in predicting response to treatmentMGMTXPDBRCA1ERCC1GSTP1MGMT + XPDXPD + ERCC1XPD + GSTP1Five markers together

Genes (5): BRCA1, ERCC1, ERCC2, GSTP1, MGMT
Column: 1479-5876-9-94.nxml--Unnamed_0
Caption: All **5**  Sensitivity and specificity of individual markers or their combination in predicting response to treatmentMGMTXPDBRCA1ERCC1GSTP1MGMT + XPDXPD + ERCC1XPD + GSTP1Five markers together

Paper: PMC3141502
